Paper: PMC13815266
Gene lists read by software from the paper's tables and supplementary files (Rummagene). Names were converted to human gene symbols, whatever the organism studied; row order is not kept.

Column: mmc6.xlsx-S5_data-gene_key
Genes (2092): MYOM3 PHF13 EIF4EBP2 ZZZ3 PCDHGA2 RIMS3 FBXO41 PCDHGA3 MSRB2 PTPRM SPRED2 RPA1 PLCD3 ABLIM2 ZEB1 WDTC1 HLF PPP1R2 GPAT3 LRRC55 PRLR A1CF OPLAH LBH FSTL1 SCTR ARHGEF2 PGA3 PTPRT GPX4 NETO2 SETD2 MAPRE2 ADAMTS2 SCRG1 DPY19L1 STYXL2 NTF4 CDK5RAP3 AFF1 EPHB1 ANO4 EVI5 MSRA TLCD3B JPH3 OGT GDPD5 PDGFB TJAP1 RPS10 CKLF RASL10B AP1M2 PLA2G1B PRKN EEFSEC AP1AR GPD1L VWF SH3PXD2A TMEM232 PIP4K2A NTN1 B9D1 SNX4 FAIM2 PPA1 FHL2 RBM4 SIK1 MTX1 ARHGEF40 CYRIA TEKT4 PAQR7 CCDC125 MPPED2 TNNT2 SEMA3B DDAH1 AUTS2 OLFM2 CTBP1 GRAP2 B3GNT7 SMYD4 TRIM8 LDB2 CUX1 SON RTP2 CYB561D1 ADCY9 HAVCR2 ABTB1 TNFRSF11A LY6G5C ELK3 ARMC3 CFAP20 MDFI GUCA1B ETV6 PCK1 EXOC2 CTNNA2 TSHR MRC1 HPGDS FAT3 OSBP2 RPS18 CPS1 GJC2 PPARGC1A GOT2 ANKS1B SCN1B TAOK3 TUBA1C TSEN54 UNC5D ANKRD11 STON2 CD200R1 RAD52 ITPK1 IGFBP5 CKM NACC1 TRMT9B SULF2 SCPEP1 CDH5 NGEF KCNK5 SMAD3 GNAL PWWP2B MAPKBP1 MAP2K6 TCF7L2 PROM2 ARL10 ARHGAP26 HSPA12A GGT5 CFDP1 TLE2 KCNAB1 RPTOR TGFBI TOB2 REC114 CACNA1H RAB5A NR3C2 IFT27 STAT3 ADAMTS9 SLC16A10 COQ9 TOX3 INO80D IKBKE HABP4 JAKMIP1 GRM1 PREP PTPRF PCDHGC3 RAB12 FGD2 PEX11G PCDHGA11 TDRP B3GALT4 MVP PIK3R4 MYH3 PLB1 VIPR1 EFNA5 TENM4 NELL1 LCAT COXFA4 MFGE8 SLC37A1 PACSIN2 CTDSPL SHC3 BRICD5 HOMER2 BACH2 CHRM2 RASSF3 NPHP4 TFF1 FOXP1 TPST2 SH3BP5 GPHN HECW1 IFT38 SPINK13 ACMSD TRIOBP RGS20 AFG1L STAT5B GAS6 SGCD MYO10 FLCN PKN1 CPE SLC44A1 KCTD16 TMC3 ACCSL CDC42BPA ACYP1 SPON1 PYCR2 PEDS1 E2F8 DPYS KIRREL2 THBS4 UBE4B AVEN AKR1B1 FREM2 SLC45A1 RPRD1B LIMS2 PITX1 FGD6 RGS17 LRRC17 ACD IRF8 MAFK LGR4 CPLX2 SCAMP1 GPR176 SLC4A1 SLC35A2 HEPH ST6GALNAC2 ADK KCNJ6 ATF7IP EIF4E3 ST3GAL3 MAST3 TUBB3 MYBPC2 IRGC HGD MORN1 PATJ PEMT RNF150 RNASE4 FGFR4 PLA2G7 KRT81 NFKBIL1 NCOR2 PRRC2A DHRS9 LRRC24 JUND DPF3 SMTN SDC1 MACROH2A1 SMU1 LYZL4 RHBDL3 HROB BPIFB1 ARHGEF28 RNF227 KLHL25 PCDHGA1 ACAD11 SHANK2 ACLY AHRR SLC25A39 CGNL1 SUV39H2 NIPAL2 SCN5A FADD LAMC2 SEC14L1 GRID2IP SLC41A2 GRIA1 KEAP1 AKR1B15 TLE3 MAP7D1 PGM1 TBX2 KCNK2 ALDH7A1 NFKB1 ALMS1 FASN SYDE2 FREM3 SIL1 PPP2R5C XBP1 FRMD4A SCD5 PRKCE KRT86 ECE1 CNTN5 LDHB REXO2 FGF23 CSRP1 ACOT6 EHD3 DSC3 HAO1 PDE4A RREB1 DIRAS1 PIM1 MISP SLC25A19 SPTBN2 SLC6A17 FAT2 TMEM132E GRIN2B THAP3 ARMC10 GTF2IRD1 RNF44 STOM CSF3R TTC39B RHD SLC25A23 NFKBIA PTGFRN BAIAP2 FAM43A CDK17 FAM20A MGAT5 TCP11L1 CCDC40 MAPT SMYD3 CUX2 CDPF1 EIF4G3 KLHL26 MEP1B PLXDC2 ADAMTSL3 SND1 MIDEAS XYLT1 WNT7B MAP3K9 TRIM47 PDGFRL ALDH4A1 LCA5 SPEG ADGRL1 KCNK6 C1QTNF12 AGER RTKN SRGAP1 ROR2 GRIK2 TCP11 ABHD14B IDO1 GRIA3 ITPKB NAPSA PPP1R9B SHC2 EHF ALDH1L2 MTARC2 LRP12 SPSB2 PRPF4 SLC12A5 MCM3 CLU BDKRB2 FBXW4 LRRC4 PPP1R16B HIP1R SHC4 CDH11 BCL2L1 IGSF11 RHBDD1 LECT2 RYK SERHL2 KIF27 CTNNA1 AGAP1 COMP EPHX1 KCNK3 INPPL1 POU6F2 LIPH WNK2 VPS52 IRF2 DLGAP1 LRP1 MICAL3 AFAP1L2 TIMP2 NEK11 NXPE4 GFRA1 ADAM11 MINPP1 MAP2K5 LMX1A TMOD1 TMEM88 PRDM11 PNPO SLC16A14 EDNRA KANK4 FBLN1 ITGA11 PSAP ABL1 GRIN2A SMIM1 LRCH1 CREB5 TOM1L1 RAB26 CACHD1 OXCT1 PER2 LTBP1 SVOP E2F7 CASK EMID1 PLEKHH2 RLN1 BAG2 WNT10B GRM8 SRP9 ATP6V0A4 CARD6 CACNA1S PSTPIP2 STX2 CSRNP1 LRRC15 ZBTB20 MAGI3 CTNND1 ERAL1 SYNE3 ABCC12 C1QA ANK3 UTRN SLC2A1 GMEB1 EPO SH2B2 MICAL2 PDGFA KIF26B GLIS2 GRIP1 KHDRBS3 DOK5 SNX12 CLDN12 CACNA2D2 MTCH1 AMN STXBP5 CBARP ADGRB2 TTC13 UBXN4 CREB3L2 IRGQ TPM2 ATG10 DCPH1 GRXCR1 STK11 DGLUCY COQ5 ITIH3 CDH23 USP33 CAST PDSS2 CACNA2D1 UBXN11 KIF21A IL21R MELK SOX4 RARA PAQR5 GPR119 ADARB2 GIPC2 BAZ2B ASPH PPFIA4 ADI1 HOXD13 ZHX2 ACOX2 RHOJ TNFAIP2 LDHC ROR1 JADE3 MIMS2 KDM6B AP1B1 GLP2R GPRC5A ARHGEF1 SEC16B PLEKHG2 SLC11A2 ERBB4 SIPA1L3 PFKFB2 STARD13 HDAC5 LDAF1 RBM20 ACTB ANK1 MDC1 GPR39 NUDT16 FBLIM1 ADAM33 DAPK2 LRRFIP1 DLC1 PMPCA RAP1GAP NUCKS1 DNAJC13 SPHKAP MADD MAST1 AKAP6 TRMT1 WARS2 GALNT17 INPP4A ZBTB44 WDR45B CDC14A CTNNAL1 UQCC1 NTF3 CPA5 AGPAT5 CDC42BPB VGLL4 KCTD5 SLC45A3 ST3GAL5 ARID3A TTC7A MASP2 KDM4D ZDHHC2 MGLL LRRC45 SYT15 SPEF2 PANX1 DST TAC4 ADGRB1 FSTL5 GAMT OS9 RNF10 EXOC3L4 NEDD4L MREG PRPH2 PLEKHA4 MYH7B MYO16 KCNB2 NDUFAF6 BCL11B ATF6 ABCA4 KALRN KIF13B ADCK5 CRIM1 SEPTIN9 PPIP5K1 MBP SLC25A27 RAI14 SRCIN1 CAPN15 CAMTA1 ZDHHC7 GALNT7 CIAPIN1 GRAMD2B EBF1 NRP1 ZMAT4 ATG7 ABRAXAS1 HMCN1 ANAPC5 SIRAL2 RUSF1 KCNN3 JADE1 RAD23A ATF1 BCL3 AHDC1 EPB41L4A REEP5 NSD1 HLX TMEM45B RAPGEF3 EVPL NTRK3 CPSF1 TACR1 SLC35E2B USH2A NEURL1B THRB SPATA31F3 MYO1D BCKDHB SORBS2 SORCS1 GSTM5 KLHL20 PCDHGA12 NFIB NGFR NRG1 SZRD1 DNAJC11 PABPN1L CASP7 RIN2 PCDHGA9 CASR SSPN BCKDK LNX1 RUNX1T1 SLC2A12 ESRRG TM6SF1 SYT9 EPB41L3 ST6GALNAC5 NDST2 ROGDI EPN3 GAS2L1 SCOC FLT3 TNS3 FXYD1 SIK3 CAP2 AMBP SSR2 MCM10 RAD23B SNX8 KLHL42 ACYP2 PKNOX2 NOL3 ACTN2 ABHD6 EGR3 CALHM3 LTA4H CNPY3 IPO9 STPG2 OTUD3 SPOCK1 MYO1A ENTHD1 LNX2 KANSL2 SPPL2B COL11A1 ANXA6 RPH3A GADD45B UBASH3B PPARD HCN4 ACVRL1 HS3ST2 WNT11 CRADD GSDME SH3RF2 CACNA1A VNN1 DOCK9 SLC24A1 ESPNL RASL10A TAPBPL ZFPM1 KRT4 CACNA1C INPP4B TRPM3 CAMKK2 MEF2B SLC9A9 DEF6 SP2 IGF1R CGRRF1 UBE2N ACAP2 PIK3AP1 COL23A1 SACK1H DGCR6 TMA7 SLC22A8 GYG1 SLC39A11 SKAP1 SAMD4A CDS1 DYNC2I2 MGMT UBA7 CD7 ACSL6 CAMK2D FGGY MLLT10 DLL1 AGAP3 TMEM163 TMEM50A SF3A3 DUSP13B RERE GSTO2 LHFPL2 LRCH4 CMIP APRT KCNE1 TBCD HEATR1 PLPPR3 PSEN2 SCIN LEMD2 GPC5 NOTCH4 VARS2 PCDHGA10 TNNT1 SNRNP200 HELQ PLCG2 NFATC2 SLCO5A1 ZSCAN10 KCTD15 INPP5F FRMD8 PTK2 CNTN2 TOM1L2 CPSF3 FAM117B PAK4 POPDC2 SLC22A12 CACNA1I PALMD CD9 PDE4C ARHGAP10 ECHDC3 PPP1CA IRAK4 TIMM17A CABLES1 CTNNBIP1 PBXIP1 GALNT14 ALS2 ATG4C NUDT14 TMCC3 BAIAP2L1 DOK6 SHPK RSRC1 PDE4D RALGDS CLNS1A SMYD1 IGFBP4 USP48 HSF2BP CYP2U1 B3GALT1 KRT72 PITX2 CCNE1 PKD2 SLC9A1 RSPH9 DNAJB5 TMEM132B SCUBE1 GRTP1 FGR CAMK2A RBM10 SLC38A3 GPR157 LHB ATOH8 PCNX1 SLC39A12 SCAP ITPR3 RARS1 GPR17 PTPRG PARD3 AFAP1L1 SLC25A21 GNAO1 KCNH8 KCNB1 ENKUR RAB29 ICMT PIM2 RPS6KA2 RABGGTA CLYBL MFNG COL8A1 ZBTB1 GAL3ST1 PLLP RTN4R CTU2 CREB3L1 C4B POLR1G SORCS2 PECR KCNH5 EXOC4 KLHL8 FBXL13 MAB21L3 VPS35L MYT1L PLCB1 PTPN1 ZCCHC9 IQSEC2 RGS3 TNIK PDCD11 GHRH CIMIP6 PARD6G INAFM1 SETDB1 ELOVL6 TBC1D9B DRC5 SSH2 GABRA3 ARK2N MLST8 SYNJ2 CIRBP ARK2C CARMIL1 CCND1 PLA2G2E PARVB PRKCH SIRPA VPREB3 SYTL1 NHERF4 CHD7 GALE MOGS DYNC1LI2 RGS9BP HPS1 FAM20B TEP1 LGALS3BP ABR SEZ6L SYN1 LMNTD1 NCKAP1L IRF5 SMIM14 NCLN CAVIN1 MMD2 CEP89 MAGI1 INSR MYO3B ATP9B DMGDH CLASRP FNDC5 RTN4RL1 RHBDF1 FOXP2 C4A PLA2G6 ZMYND8 TBC1D9 PLCE1 GIP GNAS IFIH1 VPS37B EIF2B3 GRIK4 CLCNKB SLC22A15 INPP5D CCDC8 TRMT2A ANKRD33B UCN LRRC20 GRM4 TRAPPC9 HSPB7 GRAMD1C ST8SIA4 GGTA1 MPHOSPH9 SLC28A1 RBFOX1 AKT1 TACC2 TAOK1 SANBR SH3KBP1 MN1 COIL KRT18 GRIA4 IL6ST MAML3 VSIG8 CLASP2 ALDH2 NPSR1 TPR PRR5L HTRA3 SRRM2 SLC9A7 CYB5D1 SLIT3 CSNK1E WBP1L ATP2C2 HERC2 HS3ST5 CYTH3 CA3 THOP1 CDON CLIC4 SLC38A1 TEAD1 AK5 SLC16A2 COTL1 MAP1LC3B CAPN3 RSPH10B NCK1 ENAH ZC3H7B KRT1 CRB1 TNNI3 UNC13D VASP SRL FHDC1 DEGS1 ANXA5 GRIP2 TBC1D8 DCAF4 WT1 LIMCH1 STK24 CCN1 NCKAP5L COL9A2 FAT1 PDE1C PAX2 PAWR CHST12 RBMS1 MACROD1 TOX CEMIP2 PLAC8 SOX8 PPP1R15A PDE5A GOLT1A ARHGAP18 TRIM67 ARHGAP27 CHST8 GRIK3 ERF GLDC KCNE2 ADCY5 MGAT4C TPD52 RCL1 TSPAN9 CAMK2B PITPNM2 PLPP1 CD3E SATB2 SLC12A4 SORCS3 CPNE5 MB21D2 LIMD1 SLMAP TRPC1 LASP1 RPL11 SUCLG2 CNN3 SLC2A13 FBXO21 FBXO44 TAFA5 NUDT4 MSH3 TEKT5 ZFAND3 ANKRD50 S100PBP PIGB SLCO3A1 BOLL LOXHD1 GEN1 PATZ1 NFATC1 SMARCA5 TNRC18 WDR91 CD27 SPESP1 THBS2 C1QB ITGB5 BOC RIC8B MUSK PGBD5 TMEM51 TOX2 NNT KLF11 KSR1 POLR1B TRAIP LPP LAMA1 CPT1C ANKRD17 FBXO25 PCDHGA7 PAX7 CMTR1 MYOF HR AIG1 SCARA3 ZBTB7C TBC1D10B MAPK4 ZFHX2 TMEM150C PTPRA EPAS1 NOS2 SLC28A3 PLEKHM1 DAPK3 PROX1 NCOA1 ACVR1B AHCYL1 PPM1E GTF2I SPATS1 SLC9D1 ISYNA1 SPTLC3 SPATC1 NOD2 MRRF NEXN TRAK1 FCHO1 AGO4 CD300E MAP3K5 NANOG TSGA13 XYLT2 MARK3 COL2A1 PFKP SLC6A19 STARD10 NDUFV3 FARP1 CPB2 MAN1C1 TAF1B ITGB3 BCHE MOK ABCC4 STAU2 ABCC8 RNF145 DHX32 SOX13 ENTR1 PCDH11X SULT1C2 TRAK2 CAMKMT DYM SMARCA2 NT5DC2 GFOD1 TNFRSF21 PHOSPHO1 COL14A1 ST6GALNAC3 ABAT HERPUD2 RUVBL2 SLC27A2 ABLIM3 GPR155 TDRD5 MST1R FOXO3 ADAM9 SLC14A2 RASAL3 PAX5 SGK2 RIMBP2 ADAM10 PGAP3 TMCO4 TACR3 HSPB9 GPD1 TSPAN14 FXYD7 IL4R NCOA2 USP25 F2R ARHGEF25 H2BC17 FFAR2 RNF115 PLEC SULT1E1 FBXO2 CDH13 NUAK2 SBNO2 METTL25 COG1 LANCL3 MPP2 UTS2 PITPNA LRRC9 EPS8L1 IGFBP1 CLMP MAGI2 TNRC6B FOSL2 RUNX1 HMGCL HIP1 MYO5B KRT77 MYBPH EPHB2 MLLT3 FRAS1 INPP5B SYT3 LETMD1 IARS1 HOXD12 LMCD1 CADM1 KLC1 HDAC8 TBX6 C2CD5 IGSF3 KIRREL3 SLC24A4 CADPS SCN2B SAMD12 PRRX1 TBX4 FA2H TCF4 SLC23A1 COL18A1 SEC14L2 RASGRF1 KCNQ1 DISC1 GBA1 RGMA MEIS2 TRPS1 APC2 SLC7A14 ARHGAP28 PLCL2 BEND6 RBM19 LRMDA ACOXL OLFML2A TSHB TTC39A PDE10A DCUN1D2 MRPS30 MGARP IKBKB ZNF423 DNMT3A GSN ADIPOR1 WEE1 FAM53B KCNJ8 GTPBP4 WDR1 FZD5 EPHA2 CTSE USPL1 DENND1A ECI1 ACP3 SEZ6L2 CREG1 PCDH15 SHISA8 PCED1B WASHC3 HS6ST3 TECR COL1A1 LRRC10 VMP1 SLC12A1 WDR41 GART PAM FABP12 CYRIB MALRD1 POU3F1 ATP2B1 CCDC175 MEGF8 PTPN13 UNC5C CARD10 FEZ2 NT5DC1 PIK3CD RANBP1 RASAL2 ART5 BCOR MYH11 IAH1 STX8 MRAP LRRC41 SALL1 IFFO2 BTBD9 ANKIB1 EMC2 PAK2 ERLEC1 SLX1B KAZN SULT4A1 FBXL17 LMOD1 SMTNL1 SNX10 PECAM1 GRP SSH3 LAMA4 ABCG1 KIFBP CAPZB NELL2 CWC25 PRXL2A NRG2 ZHX3 ACOT7 FAM227A MBNL2 ASB2 TGFBR3 PPL SHOX2 C1QC OSBPL8 LDLR FOXN3 LCT VAV2 UBE3D UNC13B RHAG DGKI NPC1L1 NEURL1 PM20D1 DOCK7 TENM3 NTN4 FBN1 THSD1 RXFP1 PRIMA1 SYN3 GRM7 ANKRD27 PDE7B DPYSL5 ENC1 SMC1A ANKRD40 STK39 YEATS2 NDRG4 DPT MAG LRP2 HSD17B8 LMTK2 DCTN2 INHBB BAK1 MPZL1 ADARB1 PTPRJ FAM184B TRPC4AP BCL9 ARMC9 NAV2 CDH22 TTK ITGAL ARHGAP22 FHOD3 LIPG PIGR MED23 TSPAN33 KRT25 TMEM115 TRAPPC6A SOX7 SLC12A7 BRD4 LAIR1 ADAM2 WDPCP XKR6 FMNL1 PDE3A CNR2 DCTN1 ZP4 GALNT18 ENDOU AGK DYNC2LI1 CDC6 FREM1 FAM174C TMPRSS3 BTBD16 KCNIP1 PLA2G3 LGR5 RHOBTB2 PRMT8 TUBB RYR2 DDA1 UVRAG DOCK3 EPHB3 PIP4K2B SLC25A26 TNS1 BCAS3 PACRG NT5E KCNJ3 KCNJ12 IFT81 IQCH KIF5A RPL38 BMP7 C5 PCDHGC5 EPS15L1 TBCB ITGAE FLT4 IL6R RHOBTB1 PLD1 RIMS1 BCL11A RING1 SIM2 SPTAN1 STXBP1 HTRA4 CALD1 GAB1 SLCO2A1 UNC79 PCDH20 GUCA1A TMEM41A MAK STK32B TRAT1 ALK EBF3 SNX30 SLC30A7 TGFBR2 CDH15 WDR7 CAT HSPA14 PLEKHG5 COL11A2 ST8SIA5 CNGB1 FAM151B LINGO3 CORO2A KAT2A G6PC1 NHSL3 TPPP PIGV SLC22A17 IGSF21 TAF8 ACOT11 CTIF NFIX FBXO43 PM20D2 MYOM2 UNC5A GPT DAB1 CLN6 FUBP3 TMEM156 RGS6 ADTRP RPS6KA4 TRAF7 TRIO VANGL1 LMO7 BBOF1 FZD6 CEACAM1 SSTR2 ABHD14A DAGLA POU6F1 DLG5 TTC23 LAMA5 FGF1 FGD1 AQP7 TMEM11 TRAFD1 RASSF6 DNAI7 UBQLN4 PADI1 MCTP1 CBFA2T3 ENPEP SYNPO RAB11FIP1 AQP9 CD47 HOXA2 TRAF3IP2 SEMA7A CFAP77 TRIM23 FADS6 PBX2 LLGL2 ST3GAL4 DIXDC1 RAPGEF4 HIVEP1 LRGUK EEF2KMT MAPK10 KPNA3 PRTFDC1 MON1A MAF PDGFRB SLC43A2 TIMELESS AUH GSTM2 ADAMTS14 BEST3 PANK1 USE1 SHANK3 CROCC TMEM260 FOXN4 TMEM132D PGC CYB5D2 CEP112 ADGRL2 ZDHHC14 ASB18 NR4A3 MEPCE KCNQ5 CIT RUNX2 ALPK3 IGF2R CCDC171 OCA2 CLHC1 LPAR1 FHAD1 DAW1 CMSS1 DYSF GPR146 NPRL3 CASP4 OVOL3 RIBC1 PCDHGA5 YRDC SPACA4 CRHR1 KYAT3 JDP2 DPYD MAP3K14 ATG16L2 C1QTNF7 DIABLO MAP3K13 C1QTNF5 JUP HPSE2 RIN1 RPH3AL STIMATE WDFY3 TWSG1 PLCL1 GALNT10 STPG1 NIPAL4 FXYD6 PRKCB LIG4 ARID5B FAM217A SPAG1 ANPEP C1QL1 PTPRK VDR GAS7 SEPTIN11 FAM222A STK10 TFAP2A RFTN1 POP1 GRIK1 MAP3K8 TUSC3 TK2 RNF34 SOBP MFAP2 ERFE TCF15 CCDC60 FHIP1B ESF1 ORAI1 CCDC51 LPIN2 USP46 USO1 ESRRB PKDREJ FTO HPD SMAD7 ADAM32 SGCE TMEM95 MAP3K6 SFXN5 SCLY MCF2L MYO9B EGFLAM TGM2 ABCC10 GPHRB FSTL4 NLRC4 LTBP3 NRG4 DCAF6 RNF166 COL13A1 LRP6 PLEKHB2 KCNS3 GASK1B LSP1 TRERF1 PLEKHH3 CDC42EP1 RTKN2 MTUS2 PRKG1 DOK3 MAPKAPK3 ANKS6 RHPN1 NMUR1 PTPRU KCNH4 NOTCH2 ASMT KREMEN1 TMEM14C SIAH3 VPS37C DRC8 POLR3B NGB PREX1 VTI1A SLC7A2 NTRK2 MYO1E TNC PCDHGB7 KDM2B CHST11 RASAL1 AQP8 FBXW11 FAM186B ASPG NUDT3 KCNMA1 TSPAN11 KLF13 DTX3 NSG2 ADCY1 NPHP1 ZER1 AOPEP HABP2 MORN5 AMOTL2 CACNG3 TXNRD2 GNA13 ZFPM2 PTPN6 STK36 SMAD4 MAP1LC3A NR2F1 NCAM1 DIAPH1 TRAF6 AGO1 KRT8 NCK2 CASKIN2 FNBP1 B4GALT1 MXI1 TMEM117 CEP131 EHMT1 WIPI1 GHITM EPCIP SMAD1 PDCD1 PARD6A FBXO24 OTOG SYTL2 TMEM178B MAD1L1 BCL2L14 MED16 DPP6 SGCZ PDE2A ELP6 RCAN2 PIK3C2G NKX2-2 PLD5 LCP2 TESK2 RSU1 GRAMD1B PRKCG ITGA10 DLGAP2 SCRIB DNASE1L3 SLC43A1 SPTBN4 SMIM17 CAMK2G FOXP4 LGMN RHBDD2 IL13RA2 SLC26A6 RASGRF2 TBC1D2B LRRC43 CHLSN WIPF1 XKR4 EPB41L1 BCL2L13 SMIM38 STRA6 ABHD2 TMEM150B F2RL2 SMOC2 CDYL2 TESK1 TENT4B PACSIN1 SPRY2 PDGFC ATF6B POU2F3 GTF2H4 METAP1D KCNV1 EGLN2 CCNJL LMTK1 AQP5 FKBP1B ATG4A ITPR2 TOR3A ESR2 TGFA NCOA3 ASB14 ERC2 CAGE1 GALNTL6 DSCAML1 TENM2 FCSK ATP13A2 HACL1 CACNA1D AXIN2 MOB3A GABBR2 LAMC1 TREML1 SEMA3F PRKCD PDZD7 PRTN3 NFIA AEBP2 EPS8L3 NREP NLGN1 DPY19L3 MGST3 ANO6 KAT6A TMEM116 PIWIL1 HADHA RBFOX3 LRRTM3 TAS1R2 POLDIP2 PCBP4 CRISPLD2 MECOM PLCB4 MAP4K4 NRAP LRRC69 RXRA SEMA3G TAB1 BICRAL ANTXR1 MICU1 D2HGDH PIAS4 PEX5L PXDN AAGAB CLVS1 DDX3X ZDHHC19 STXBP5L DGKA WDR6 AMN1 BAALC SLC4A3 B4GALNT3 CRB3 TMEM164 ST3GAL2 SREBF2 PPP1R16A PRKCA DMBX1 ARSB EXT2 NXN SMC6 SPMIP3 FAM32A HTR1A TP63 ZBTB16 DNMBP PROM1 AFG3L2 PADI2 ANKS4B RPIA MASP1 RAVER2 NAPB SEC24C TPCN1 HAUS1 SPTB TTL TTC9 TDP1 CDH6 UNC13C SGSM2 FANCE PCDHGA8 CD164 PI16 TMEM266 FAM227B ABLIM1 ALAD LRRN2 B4GALT4 GTPBP2 KCTD7 CUEDC1 OAS3 NTNG2 SORL1 GPC1 BCL2 EXOC6 DUSP29 PCSK6 CSTPP1 SPEN FARP2 KRT83 CPNE8 PARM1 SNAI1 RAB6B FILIP1 ZBTB7A CDCP1 ZMIZ1 N4BP2L1 CACNA1B P2RX4 UBA5 PRICKLE2 SLC26A5 IFRD2 EHBP1 RTP1 MUSTN1 ASTN2 MAPK13 LRRC4C FRY SEMA5B BCORL1 MTUS1 SIGLEC1 PLPP3 KRT27 BMI1 ARHGAP31 TBC1D10C F8 R3HDM4 ANKS1A DDX6 OSBPL6 FGF7 SEPTIN3 CDCA7L CPNE4 NDST1 CHRNA10 PPM1H MYL11 CLSTN1 ABL2 SHROOM3 ACTN1 DCXR IFNGR2 ASTN1 SPECC1L RTN1 PCGF2 ITGAM GABRB3 EPSTI1 TSPAN18 MCU TBCK GRAMD1A SYN2 LDLRAD4
